Source: Rummagene, which extracts columns of genes from supplementary tables. Genes are given as human symbols even where the study used another organism, and not in the table's order.

Genes (7): CFHR4, CYP21A2, HBB, KLKB1, SELL, SERPINA10, TNXB
Column: ijms-22-12176.nxml--Gene_Name
Caption: a ratio > 1.5 in either direction. These proteins were selected for further analysis (**Table 2**)  Statistically significant de-regulated proteins between AS vs. PRGF eye dropsZPIHBBTRFLKLKB1LYAM1CO3CFAHTYB4CAH1FHR4FA7TENXIGHG3

Paper: PMC8618701
